Source: Rummagene, which extracts columns of genes from supplementary tables. Genes are given as human symbols even where the study used another organism, and not in the table's order.

Genes (355): AADAC, ABCC3, ABCG5, ACE2, ACKR4, ADAMTS1, ADGRG2, ADGRG6, ADH1C, ADIPOQ, ADTRP, AFG2A, AGR2, AGR3, AKR1B10, AKR1C3, AMPD1, ANKRD18A, ANKRD40CL, ANKS4B, ANXA10, ANXA13, AOC1, APOA2, APOBEC1, APOD, APOLD1, AQP4, ARHGAP32, ARHGEF7, ARL14, ARX, ATP2C2, ATP7B, AXDND1, B3GALT5, BCAS1, BCL2L15, BICDL1, BMP4, C19orf33, C1orf116, C1orf53, C6orf132, C6orf141, C6orf58, CA2, CAMK2N1, CAPN13, CAPN8, CAPN9, CCDC186, CCL28, CCN1, CCN2, CCN6, CDHR2, CDS1, CEACAM5, CEACAM6, CEACAM7, CENPV, CEP350, CGA, CGREF1, CHDH, CHGB, CLCA4, CLDN10, CLDN18, CLDN23, CLDN4, CLIC3, CLINT1, CLRN3, CLTRN, CMBL, CMTM4, CNTNAP2, COL10A1, COL11A1, COL17A1, COL9A1, COXFA4L3, CPS1, CRIP1, CRYBA2, CST6, CSTA, CT83, CTNNB1, CTSE, CWH43, CXADR, CXCL13, CXCL17, CXCL2, CYP2C18, CYP2C9, CYP3A5, CYP4F3, DDC, DEFB1, DHRS9, DKK1, DSC2, DUSP1, EDN3, EFNA2, EGR1, ELOVL6, ENTPD3, ENTPD5, EPB41L4B, ERICH5, ERLN, ERO1B, ETNK1, F2RL1, F5, FA2H, FABP1, FAM110C, FAM3B, FCGBP, FMNL2, FMO5, FOS, FOSB, FRK, FUT6, FUT9, FXYD3, GAD1, GALNT5, GALNT6, GAREM1, GAST, GATA5, GC, GCNT1, GDA, GDPD1, GDPD3, GJB6, GKN1, GKN2, GLDN, GP2, GREM1, GRIK2, H3C6, H3C8, HAND2, HEPACAM2, HES1, HHIP, HOXA1, HOXA10, HOXA13, HPGD, HSD17B2, IBSP, IGF2BP3, IGSF9, IL13RA2, IL1R2, IL7R, INSM1, ITCH, ITPKA, JCHAIN, KCNE3, KCNK10, KIF21A, KLHDC7A, KLK10, KRT19, KRT20, KRT7, LEFTY1, LGALS4, LIPH, LMAN1, LMO4, LPCAT4, LRRC66, LYPD6B, LYZ, MAGEA12, MAL, MAL2, MAP3K13, MAP3K9, MAP7D2, MCL1, ME1, MIA2, MMP1, MMP28, MSLN, MSMB, MUC17, MUC5AC, MUC5B, MUC6, MUCL3, MYRFL, NAPEPLD, NEUROD1, NKX3-2, NKX6-3, NMT2, NMU, NMUR2, NQO1, NR1D2, NR1I2, NTS, OCLN, OGN, OTC, PAQR8, PAX6, PCSK1, PDZK1, PEX6, PGC, PGCKA1, PIEZO2, PIGR, PIK3R1, PKIB, PLAAT2, PLAC8, PLEKHS1, PRDM16, PROM1, PROM2, PROSER2, PRRG4, PSCA, PSD3, PTGDS, PTK6, PTPRR, QSER1, RAB27A, RAB27B, RAB3B, RAP2A, RASEF, RASSF6, RBP4, REG1A, REG3A, REG4, RFX6, RGS1, RHBDL2, RHOF, S100A14, S100A8, S100P, SACK1B, SALL4, SCG2, SCG3, SCG5, SCGB2A1, SCIN, SCYL2, SDR16C5, SERPINB5, SFRP2, SFTA2, SGK2, SGSM1, SHH, SHISA6, SLC15A1, SLC16A9, SLC25A36, SLC28A2, SLC39A11, SLC44A1, SLC4A4, SLC6A14, SLC6A20, SLC7A8, SLIT2, SLPI, SMCHD1, SMIM31, SMPD3, SNORC, SOSTDC1, SOX2, SP3, SPAG17, SPATA6, SPIN3, SPINK1, SPINK5, SST, SSTR1, ST18, STYK1, SUCNR1, SULT1C2, SYT16, SYTL4, SYTL5, TACSTD2, TESC, TFCP2L1, TFF1, TFF2, TFF3, THRB, TINAG, TLCD2, TM4SF4, TM4SF5, TM6SF2, TMEM144, TMEM163, TMEM45B, TMPO, TMPRSS15, TMPRSS3, TRIM4, TRNP1, TSPAN1, TSPAN5, TTC22, TTC39A, TWF1, UGT2B15, UGT8, UPK1B, USF1, VIL1, VILL, VMP1, VSIG1, VSIG2, WDR72, XDH, XRCC4, XXYLT1, ZNF652, ZNF662, ZNF883, ZSCAN4
Column: SYB2-17-131-s004.xlsx-filter_GEDs_OF_N_NAT-Supplementary_Table_3_Diffrentially_expressed_gene_between_N_and_NAT_tissues
Caption: shared between two studies with NAT tissues (The NAT list). Also, 447 uDEGs and **3**  Supplementary Material  Click here for additional data file

Genes (1154): AADAC, ABAT, ABCA5, ABCC3, ABCC5, ABCF2, ABLIM1, ACE2, ACKR1, ACKR4, ACOX1, ACSL3, ACTA2, ACTB, ACTC1, ACTG2, ACTN1, ACVR1C, ADAM12, ADAM28, ADAMTS1, ADAMTS12, ADAMTS13, ADAMTS15, ADAMTS17, ADAMTS2, ADAMTS8, ADAMTSL4, ADCY3, ADGRG2, ADGRG6, ADGRL3, ADH1A, ADH1C, ADH7, ADISSP, ADRB2, ADTRP, AEBP1, AFG2A, AGO2, AGR2, AGR3, AGTR1, AHNAK, AHNAK2, AKR1B10, AKR1C1, AKR1C3, AKR7A3, AKT3, ALDH1A3, ALDH1B1, ALDH3A1, ALDH3A2, ALDH6A1, ALDOB, ALDOC, AMIGO2, AMPD1, ANG, ANGPTL1, ANGPTL2, ANKHD1, ANKRD12, ANKRD22, ANKRD40CL, ANP32E, ANXA10, ANXA6, AP1S2, AP1S3, AP2A1, AP2M1, APOBEC1, APOC1, APOD, APOE, APOLD1, AQP1, AQP9, ARGLU1, ARHGAP32, ARHGAP42, ARHGDIB, ARHGEF28, ARHGEF37, ARHGEF7, ARID1A, ARL14, ARX, ASB2, ASB8, ASCL1, ASPH, ASPHD2, ASPN, ATP13A4, ATP1B3, ATP2A3, ATP4A, ATP4B, ATP7B, ATP8B1, ATP9B, AXDND1, B2M, B3GNT6, B3GNT7, B4GALNT3, B4GALT4, BAG1, BAG2, BANF1, BBLN, BBX, BCAR3, BCAS1, BCAT1, BCL2A1, BCL2L1, BCL2L11, BCL2L14, BCL2L15, BCL6, BEX5, BGN, BHLHE40, BICD1, BICDL1, BMP1, BMP2, BMP5, BNC2, BOC, BSG, BTG2, BTG3, BTNL8, BUB1, C11orf96, C16orf89, C19orf33, C1QA, C1QB, C1QC, C1R, C1S, C1orf116, C1orf198, C1orf210, C2, C3, C3orf52, C5AR1, C5orf63, C6orf132, C6orf141, C6orf58, C7, C8orf88, CA2, CA9, CALCRL, CALD1, CAP2, CAPN13, CAPN8, CAPN9, CAPRIN1, CASZ1, CAVIN1, CBR1, CBX5, CCDC125, CCDC134, CCDC186, CCDC50, CCDC68, CCDC71L, CCDC80, CCL19, CCL2, CCL21, CCL28, CCL4, CCN1, CCN2, CCR1, CCR7, CD14, CD163, CD248, CD37, CD4, CD44, CD46, CD74, CD86, CDC27, CDC42, CDC42BPA, CDC50B, CDH1, CDH11, CDHR2, CDS1, CDV3, CEACAM5, CEBPB, CEBPD, CEMIP, CENPV, CEP350, CEP85L, CEPT1, CERCAM, CES2, CFAP44, CFL1, CFL2, CH25H, CHDH, CHGB, CHI3L1, CHMP4C, CHN1, CHPT1, CHRDL1, CHRDL2, CHRNA3, CIDEC, CILP, CITED2, CLDN1, CLDN18, CLDN23, CLDN3, CLEC7A, CLIC3, CLIC4, CLINT1, CLIP3, CLMN, CLMP, CLPTM1, CLTRN, CMBL, CMTM4, CNN1, CNOT3, CNTN3, COA1, COCH, COL10A1, COL11A1, COL12A1, COL14A1, COL15A1, COL17A1, COL18A1, COL1A1, COL1A2, COL3A1, COL4A1, COL4A2, COL5A1, COL5A2, COL6A1, COL6A2, COL6A3, COL8A1, COL8A2, COPA, CORO1C, CORO2A, COXFA4L3, CPA2, CPEB3, CPM, CPNE2, CPNE3, CPVL, CPXM1, CPXM2, CRIP1, CRIP2, CRISPLD1, CRYAB, CSF1R, CSF3R, CSGALNACT1, CSRP1, CST1, CSTA, CTHRC1, CTNNB1, CTSE, CTSK, CTSL, CUX1, CWH43, CXADR, CXCL1, CXCL13, CXCL14, CXCL17, CXCL2, CXCL5, CXCL8, CXCL9, CXCR4, CYB5R3, CYBB, CYP1B1, CYP2C18, CYP2C19, CYP2C9, CYP3A4, CYP3A5, CYP4F3, CYSTM1, DCLK1, DDR2, DDX17, DDX42, DDX6, DDX60, DDX60L, DEFB1, DENND11, DENND1B, DEPP1, DES, DGKH, DHCR24, DHRS9, DHTKD1, DHX9, DICER1, DIO2, DISP1, DLC1, DMPK, DNAJB5, DNAJC22, DNAJC3, DNM1, DOK4, DOK5, DOP1B, DPYSL3, DR1, DSC2, DSG2, DUOX2, DUSP1, DYNC1H1, EBF1, ECM1, ECRG4, EDEM3, EDN3, EDNRA, EFEMP2, EFNA5, EGR1, EGR2, EGR3, EHF, EHHADH, ELAPOR1, ELK4, ELN, ELOVL6, EMP3, ENC1, ENG, ENPEP, ENTPD1, ENTPD3, ENTPD5, EP300, EPAS1, EPB41L4B, EPG5, EPHA3, EPHB2, EPHX1, EPRS1, ERI3, ERICH5, ERLN, ERO1B, ESRRG, ETNK1, EVI5, EXOC5, EXPH5, EYA2, F2RL1, F2RL2, FA2H, FABP1, FABP4, FADS3, FAF1, FAHD1, FAM110C, FAM135A, FAM20A, FAM222B, FAM3B, FAP, FBLN1, FBN1, FBP2, FBXL13, FBXL20, FBXO32, FBXW11, FCER1G, FCGBP, FCGR2A, FCGR3B, FCMR, FDCSP, FERMT2, FEZ1, FGD4, FGFR1, FHL1, FHL5, FIBIN, FILIP1, FKBP1B, FKBP5, FKBP8, FLI1, FLNA, FLVCR1, FMN1, FMNL2, FMO1, FMO2, FMO5, FN1, FNDC1, FNDC3A, FNIP1, FOS, FOSB, FOXA2, FOXP2, FPR1, FPR3, FRK, FSCN1, FSTL1, FUT9, FXYD3, FYN, FZD5, G0S2, G6PC3, GALE, GALNT5, GALNT6, GALNT7, GAREM1, GAS1, GAS2, GAS7, GASK1B, GAST, GATA4, GATA5, GATA6, GC, GCNT1, GCNT2, GDA, GDAP2, GDPD1, GDPD3, GEM, GFPT1, GFPT2, GGT6, GJA1, GKN1, GKN2, GLDN, GLIPR1, GLS, GM2A, GMDS, GNA13, GNA14, GNAI2, GNAL, GNAQ, GNS, GOLM1, GP2, GPC6, GPD1L, GPNMB, GPR39, GPX8, GRAMD1C, GRB10, GREM1, GRINA, GSTA1, GSTM4, GUCY1A1, GXYLT2, GZMK, H3C6, HACD3, HAPLN1, HCAR3, HCK, HEPACAM2, HES1, HEYL, HGD, HHIP, HIGD1A, HIPK1, HIPK3, HLA-DPA1, HNF4A, HNRNPUL1, HOMER2, HOOK1, HOXA10, HOXB7, HOXC10, HOXC6, HPGD, HSD11B1, HSD17B2, HSP90AB1, HSPA4, HSPB6, HSPB7, HSPB8, HSPD1, HTRA1, HYAL1, IAH1, ICE2, IFI27, IFITM1, IFITM2, IFITM3, IFNGR1, IGF1, IGF2BP3, IGFBP4, IGFBP7, IGSF9, IKZF2, IL17RD, IL18BP, IL1R2, IL2RG, IL32, IL6, IL6ST, IL7R, ILK, INHBA, INSC, INSM1, IRAG1, IRX3, ISLR, ISM1, ISYNA1, ITCH, ITGA1, ITGA5, ITGA7, ITGB2, ITGBL1, ITPKA, ITPKB, JADE1, JAM3, JCHAIN, JUNB, JUND, KANK4, KANSL1L, KAZALD1, KBTBD12, KBTBD2, KCNE2, KCNJ15, KCNJ16, KCNJ8, KCNK10, KCNK5, KCNMA1, KCNMB1, KCTD12, KHDC4, KIF16B, KIF21A, KIRREL1, KLHDC3, KLHDC7A, KLK10, KLK11, KMT2C, KRAS, KRT19, KRT20, LAIR2, LAPTM5, LARP1B, LDHD, LEF1, LGALS1, LGALS4, LGR4, LIMA1, LIPF, LIPG, LIPH, LMAN1, LMO3, LMO4, LMOD1, LNX1, LOX, LOXL1, LOXL2, LPCAT4, LPP, LRP4, LRRC32, LRRC66, LTBP2, LTF, LY6E, LY86, LYPD6, LYPD6B, LYVE1, LYZ, MACIR, MAFB, MAGEA6, MAGI1, MAGI3, MAGIX, MAL, MAL2, MAP1A, MAP1B, MAP3K13, MAP3K9, MAP4K5, MAP7D2, MAP9, MARVELD2, MAZ, MBNL1, MBNL2, MBNL3, MBOAT1, MCL1, ME1, MED17, MEDAG, MEOX2, MFAP2, MFAP5, MGAM, MGAT3, MGP, MIA2, MIA3, MLLT10, MLLT11, MLLT3, MLPH, MMEL1, MMP19, MMP2, MMP28, MMP7, MMP9, MN1, MNDA, MOXD1, MRAP2, MRGPRF, MRO, MRPL38, MS4A1, MS4A8, MSMB, MSR1, MSRB3, MTMR1, MUC1, MUC5AC, MUC6, MUCL3, MXRA7, MXRA8, MYCN, MYH10, MYH11, MYL9, MYLK, MYO10, MYO1A, MYO5B, MYOCD, MYZAP, NAMPT, NAPA, NAPEPLD, NAV1, NAV3, NCF2, NCKAP5, NCOA2, NECTIN2, NEDD4L, NEUROD1, NEXN, NFIA, NIBAN1, NID1, NID2, NKX2-2, NKX6-3, NME7, NMT2, NMU, NOTCH3, NOX4, NQO1, NR1D2, NR1I2, NR4A1, NR4A2, NR4A3, NREP, NRIP1, NRK, NRP1, NRP2, NRXN3, NSUN6, NT5DC2, NTRK2, NUCB1, NUCKS1, NUDT12, NUDT3, NUMB, NUP50, NUP58, NXN, NXT2, OASL, OCLN, OGN, OLFML2B, OMD, OSMR, OSR2, OTC, OTUD1, OVOL2, PAGR1, PAQR8, PARD6B, PARVB, PATJ, PAX6, PBLD, PCDH7, PCDH9, PCGF1, PCLO, PCOLCE, PCSK2, PDE3A, PDE4B, PDGFA, PDGFRB, PDGFRL, PDIA3, PDLIM3, PDLIM4, PDLIM7, PDP1, PDPN, PDZRN4, PEA15, PECAM1, PEX11A, PEX13, PGAP4, PGC, PGCKA1, PHACTR2, PHF3, PHYH, PI15, PICALM, PIGR, PIK3C2A, PIK3C2G, PIK3R1, PIP4K2A, PIP5K1B, PIWIL2, PKIB, PKM, PLA2G2A, PLA2G7, PLAAT2, PLAC8, PLAGL1, PLAU, PLCH1, PLD3, PLEC, PLEK, PLEKHA2, PLEKHH1, PLLP, PLN, PLPP3, PLS1, PLTP, PLVAP, PLXDC2, PLXNC1, PMEPA1, PODN, PPP1CB, PPP1R10, PPP1R12B, PPP1R18, PPP1R36, PPP2R1A, PPP3R1, PRAF2, PRDM16, PRELID2, PRELP, PRKCSH, PRKD2, PRLR, PRNP, PROM2, PROSER2, PROX1, PRR14, PRR15, PRRG4, PRRX1, PRSS12, PRSS16, PRUNE2, PSAPL1, PSCA, PSD3, PSME3, PTCD3, PTGDS, PTGIS, PTGS2, PTK6, PTP4A3, PTPN12, PTPRF, PTPRG, PTPRH, PTPRN2, PTPRR, PTPRZ1, PURA, QSER1, QSOX1, RAB12, RAB23, RAB27A, RAB27B, RAB31, RAB37, RAB40B, RALGPS1, RANBP2, RAP1GDS1, RAP2A, RARRES1, RASA2, RASEF, RASSF10, RASSF3, RASSF4, RASSF6, RBL2, RBM47, RBM6, RBPMS, RCN3, RDH11, RDH12, RDH13, RDX, REEP1, REG1A, REG3A, REPIN1, RERG, RFTN1, RFX6, RGMA, RGS1, RGS7, RHBDL2, RHOB, RHOH, RHOJ, RHOQ, RIMBP2, RIPK4, RIT1, RMDN1, RNASE1, RNASE4, RNF128, RNF213, RPAIN, RPS6KA6, RSPO3, S100A8, S100A9, S100P, S1PR3, SACK1D, SALL1, SAMD12, SAMD4A, SAMD4B, SAMHD1, SATB1, SBNO2, SCG2, SCG3, SCG5, SCGB2A1, SCGN, SCIN, SCNN1A, SCNN1B, SCNN1G, SCRG1, SCYL2, SCYL3, SDR16C5, SEC24D, SEC61A1, SELE, SELENBP1, SELENOM, SELL, SEMA6A, SERPINA1, SERPINA3, SERPINB9, SERPINE1, SERPINF1, SERPING1, SERPINH1, SF1, SF3B4, SFRP1, SFRP2, SFRP4, SFTA2, SFXN3, SGK2, SGSM1, SH3BGRL2, SH3RF2, SHANK3, SHC1, SHH, SHISA6, SHROOM3, SIDT2, SLAIN1, SLC15A1, SLC16A1, SLC16A5, SLC16A9, SLC1A3, SLC20A1, SLC22A23, SLC22A5, SLC25A36, SLC26A7, SLC26A9, SLC28A2, SLC29A1, SLC2A3, SLC35D1, SLC38A1, SLC39A11, SLC39A14, SLC39A6, SLC41A2, SLC44A1, SLC45A4, SLC4A2, SLC4A4, SLC60A1, SLC6A14, SLC6A20, SLC7A11, SLC7A8, SLFN5, SLIT2, SLIT3, SLITRK6, SLMAP, SLPI, SMCHD1, SMIM14, SMIM24, SMOC2, SMPD3, SMPDL3A, SMPX, SNX24, SOSTDC1, SOWAHA, SOX2, SP3, SPAG16, SPATA6, SPIN3, SPINK1, SPINK2, SPINK5, SPINK7, SPIRE2, SPTLC2, SPTSSB, SST, SSTR1, ST18, ST6GALNAC1, STARD4, STK4, STON2, STOX2, STS, STX19, STYK1, SULT1B1, SULT1C2, SVIP, SYCP2, SYT16, SYTL2, SYTL4, SYTL5, TACSTD2, TBC1D8B, TCN1, TENT2, TENT5C, TESC, TEX9, TFCP2L1, TFF1, TFF2, TGFA, THRB, THSD4, TJP3, TLCD2, TLR3, TM4SF4, TM4SF5, TM6SF2, TMCC3, TMED6, TMEM144, TMEM163, TMEM171, TMEM184A, TMEM220, TMEM238L, TMEM267, TMEM37, TMEM38A, TMPRSS15, TMPRSS2, TMPRSS3, TNFRSF17, TNFSF10, TOM1L1, TOX3, TPCN2, TPD52, TPH1, TRAF3IP2, TRIM2, TRIM4, TRNP1, TSPAN1, TSPAN5, TST, TTC22, TTC39A, TTC39B, U2SURP, UGGT2, UGT2B15, UGT8, UMAD1, UNC5CL, UPK1B, VILL, VSIG1, VSIG2, VSTM2A, WASHC4, WWC1, XDH, XK, YWHAH, ZBTB7C, ZFYVE28, ZNF654, ZNF662, ZNF785, ZSCAN4
Column: SYB2-17-131-s002.xlsx-Sheet1-Unnamed_0
Caption: In order to screen DEGs involved in GC studies, the series matrix of GSE54**1**  Supplementary Material  Click here for additional data file

Genes (869): AADAC, ABCA8, ACADL, ACE2, ACKR4, ACSM3, ADAM12, ADAM28, ADAM32, ADAMTS12, ADAMTS18, ADAMTS2, ADAMTS6, ADGRF4, ADGRG2, ADGRL3, ADH1A, ADH1B, ADH1C, ADH7, ADHFE1, ADIPOQ, ADORA2B, ADRB2, ADTRP, AEBP1, AGR2, AHNAK2, AKAP14, AKR1B10, AKR1C1, AKR7A3, ALB, ALDH1A1, ALDH3A1, ALDH6A1, ALDOB, ALKAL2, AMPD1, ANG, ANGPT2, ANGPTL3, ANKRD29, ANOS1, ANTXR1, ANXA10, ANXA13, ANXA9, APLP1, APOA1, APOA2, APOBEC1, APOBEC2, APOC1, AQP4, ARHGEF28, ARL14, ARL9, ARSI, ART3, ASB4, ASCL1, ASCL2, ASPA, ASPN, ASXL3, ATAD3B, ATP13A4, ATP13A5, ATP2A3, ATP4A, ATP4B, ATP5MC2, AUNIP, AXDND1, AZGP1, B3GNT6, B4GALNT3, BAALC, BAIAP2L1, BANF2, BCAS1, BCAS4, BCAT1, BCL2L14, BGN, BHMT, BLACAT1, BMP1, BMP2, BMP8A, BPIFB1, BPIFC, BST1, BTNL8, BYSL, C16orf89, C1orf116, C1orf53, C20orf173, C21orf58, C6, C8orf34, CA2, CA9, CABYR, CADM2, CALHM2, CALHM5, CALR3, CAMK2N1, CAP2, CAPN13, CAPN8, CAPN9, CARD14, CARNS1, CATSPERT, CCDC150, CCDC169, CCDC8, CCDC88A, CCKAR, CCKBR, CCL18, CCL26, CCL28, CCL7, CCN4, CCN6, CD300A, CD79A, CD9, CDC25A, CDC45, CDH11, CDH13, CDH3, CELA3B, CELSR3, CEMIP, CFAP20DC, CFAP251, CFAP52, CFAP74, CFHR4, CHAD, CHAF1A, CHGA, CHIA, CHM, CHN1, CHRNA3, CHSY3, CKB, CKM, CKMT2, CLCA2, CLCA4, CLDN1, CLDN16, CLDN18, CLDN2, CLDN23, CLDN3, CLDN4, CLDN7, CLEC11A, CLEC5A, CLIC6, CLUL1, CNFN, CNTD1, CNTN3, CNTNAP2, COL10A1, COL11A1, COL12A1, COL1A1, COL1A2, COL2A1, COL3A1, COL4A1, COL4A6, COL5A1, COL5A2, COL6A1, COL6A3, COL6A5, COL8A1, COL8A2, COMP, CORIN, CPA2, CPA6, CPB1, CPLX1, CPNE4, CPXM1, CRISPLD1, CSDC2, CSF2RA, CSHL1, CSMD3, CSPG4, CST1, CST2, CST4, CST6, CT83, CTHRC1, CTNNA3, CTSE, CTXND1, CUX2, CWH43, CXCL14, CXCL17, CXCL8, CYP2C18, CYP2C19, CYP2C8, CYP2C9, CYP3A4, CYP3A5, CYP4F12, CYP4X1, CYSTM1, DCAF12L1, DDX60, DERL3, DESI2, DGKK, DIPK1B, DIPK1C, DKK2, DLK1, DLX1, DLX6, DNAI1, DNASE1, DNASE1L3, DNER, DOCK3, DOCK9, DOK5, DPEP3, DPYSL3, DRD5, DSG4, DUOX2, DUOXA2, EBF2, ECT2, EDDM3A, EDNRA, EFCC1, EHD2, ELAPOR1, ELOVL2, ENPP6, ENTPD5, EPB41L4B, EPHB1, EPHB2, EPHX4, EPN3, EPYC, EQTN, EREG, ERLN, ERO1B, ESR2, ESRRB, ESRRG, ETNPPL, EVC, EXD1, EYA2, F12, FA2H, FADS3, FAM131A, FAM167B, FAM171B, FAM20A, FAM3B, FAM3D, FANCB, FANCM, FAP, FBN1, FBP2, FBXL13, FBXO32, FCGBP, FCRL5, FGA, FGB, FGD4, FGF18, FGFR4, FGG, FIGN, FKBP10, FLI1, FMNL3, FMO5, FN1, FNDC1, FOLR1, FOXC1, FOXS1, FPR2, FSIP2, FUT9, FYB2, G6PC1, G6PC3, GAB4, GABRB3, GAD1, GAL, GAMT, GAP43, GASK1B, GATA5, GATA6, GC, GCKR, GCNT2, GCNT4, GDPD5, GFRA1, GH1, GHRL, GJC1, GK3, GKN1, GKN2, GNAT3, GNB4, GPER1, GPNMB, GPR155, GPR15LG, GPRC5C, GPX5, GRB14, GRIA3, GRIA4, GRIK2, GSTA1, GSTA3, GUCA1C, GUCA2B, GUCY1A1, H3C8, HAND2, HAPLN1, HAPLN4, HCFC1R1, HDAC4, HDC, HEPACAM2, HFM1, HGD, HGF, HHIP, HKDC1, HMCN1, HMGCS2, HOPX, HOXA1, HOXA10, HOXA11, HOXA13, HOXB7, HOXC10, HOXC11, HOXC6, HOXC9, HPGD, HRH1, HS6ST2, HSD17B4, HSPG2, HTN1, HTR2C, IBSP, IFNL2, IFT56, IGF2BP3, IGFALS, IGFBP2, IGLL5, IL11, IL13RA2, IL17RE, IL19, IL1A, IL1R2, IL32, IL3RA, IL5RA, INHBA, IQGAP2, IRX2, IRX3, IRX5, ISM1, ITGBL1, ITPKA, JCHAIN, KAZALD1, KCNA3, KCND2, KCNE2, KCNJ13, KCNJ15, KCNJ16, KCNK1, KERA, KIAA1755, KIF26B, KIT, KLF4, KLHDC7A, KLK10, KLK11, KLK6, KNG1, KNL1, KRT20, KRT23, KRT6B, KRT7, KRT80, LAMA4, LARP4B, LDHD, LEPROT, LGI1, LIFR, LILRB1, LIN9, LINGO1, LINGO2, LIPF, LIPH, LIPJ, LNX1, LRP8, LRRC31, LRRC66, LTF, LY6E, LY9, LYPD1, LYPD6B, LZTS1, MAB21L2, MAF, MAGEA6, MAL, MAMDC2, MAOA, MAP4, MAP7D2, MAPK14, MAST4, MCPH1, MELTF, MEOX2, MEP1B, MESP2, MEST, MFAP2, MFGE8, MGAM, MGP, MIB2, MKX, MLLT1, MMP11, MMP16, MMP7, MPP4, MROH1, MS4A8, MSMB, MSR1, MT1E, MT1F, MT1G, MT1H, MT1HL1, MT1M, MT1X, MTBP, MTCL2, MUC5AC, MUC6, MUCL3, MXRA7, MYF6, MYO5B, MYOC, MYRF, MYRIP, MZB1, NAA30, NBEAL2, NDST4, NEDD4L, NEFH, NEK2, NEXMIF, NFE2L2, NFKB2, NHERF4, NHSL1, NID2, NKX2-2, NKX2-3, NKX3-2, NKX6-2, NLGN1, NMNAT2, NNMT, NOX4, NR0B2, NR5A2, NR6A1, NRG4, NRK, NRP2, NT5DC2, NTN4, NUP88, OASL, OBSCN, OLFML2B, OPCML, OR10D3, OSM, OTC, P4HA1, P4HA3, PACRG, PADI2, PAIP2B, PALM2AKAP2, PALM3, PAX3, PAX6, PAX8, PAX9, PBLD, PCDHB3, PCDHB6, PCK1, PCP4, PDE3A, PDGFD, PDGFRL, PDIA2, PDILT, PDK4, PDLIM4, PDLIM7, PDPN, PENK, PEX6, PGC, PGS1, PHKG2, PI15, PIAS2, PIK3C2G, PIWIL1, PIWIL2, PKDCC, PKIB, PLA2G1B, PLA2G5, PLAAT2, PLAC8, PLBD2, PLCB1, PLCE1, PLCXD3, PLEKHA4, PLEKHG3, PLEKHS1, PLIN1, PLIN5, PLLP, PLPP4, PLPPR4, PLXNB1, PMCH, PMEPA1, PMFBP1, PML, PNLIPRP2, PNOC, PNPLA1, POLR3K, POU2F1, PPP1R36, PPP4R4, PRELID3A, PRLR, PROM2, PRPF31, PRRG3, PRRX1, PRRX2, PSAPL1, PSCA, PSPC1, PTGER3, PTPN5, PTPRZ1, PWWP3B, PYM1, QSOX2, RAB26, RAB27A, RAB27B, RAB31, RAB3B, RAD54L, RARRES1, RASSF6, RBP2, RBP4, RDH12, RERGL, RFX4, RFX6, RGS4, RGS7, RHEBL1, RHOJ, RIN3, RIPOR1, RMND5A, RNASE1, RNF150, RNFT2, RPRM, RPS6KA6, RPTN, RUNX1T1, RUSC2, S100A2, S100A3, S100G, S100P, SACK1D, SALL4, SAMD4A, SAXO2, SBSPON, SCARA5, SCGB1D2, SCGB2A1, SCGN, SCIN, SCN3A, SCNN1A, SCNN1B, SCNN1G, SELE, SELENBP1, SEMA3A, SEPTIN4, SERPINB2, SERPINB5, SERPINE1, SERPINH1, SERTM1, SESN3, SFRP2, SFRP4, SGK2, SH3BGRL2, SH3GL2, SH3RF2, SHOX2, SHROOM4, SIDT2, SIGLEC11, SIGLEC15, SIX4, SLC13A3, SLC16A7, SLC16A9, SLC19A3, SLC1A2, SLC1A3, SLC26A7, SLC26A9, SLC27A5, SLC28A2, SLC28A3, SLC29A2, SLC2A12, SLC2A2, SLC4A4, SLC4A8, SLC51A, SLC5A9, SLC6A15, SLC7A11, SLC9A2, SMC1B, SMIM24, SMIM5, SMPD3, SNORC, SNTB2, SNX10, SOSTDC1, SOWAHA, SOX11, SOX2, SPARC, SPATA17, SPC24, SPHK1, SPINK13, SPINK2, SPINK7, SPOCK1, SPP1, SPRR1A, SPX, SRPX2, SST, SSTR1, ST6GALNAC1, STC2, STK32A, STK32B, STS, STX19, STYK1, SUCNR1, SUGCT, SULF1, SULT1B1, SULT1C2, SULT1E1, SULT2A1, SUSD4, SV2A, SYNE2, SYT1, SYT16, SYTL2, SYTL5, TAFA5, TARP, TCF24, TDRD5, TEKT3, TENT5C, TFAP2C, TFCP2L1, TFF1, TFF2, TFPI2, TGFB2, THBS1, THBS2, THBS4, THY1, TIMP1, TLR4, TM4SF4, TM6SF2, TMED6, TMEM100, TMEM213, TMEM238L, TMEM266, TMEM38A, TMEM95, TMIE, TMOD2, TMPO, TMPRSS15, TMPRSS2, TMPRSS6, TMT1A, TNC, TNFAIP6, TNFRSF10B, TNFRSF11B, TNFRSF12A, TNFRSF17, TNFSF11, TNFSF4, TNK2, TNS1, TNS4, TP53I11, TPBG, TPCN2, TPH1, TPM4, TPRG1, TRABD2B, TREH, TREM2, TRIM36, TRIM50, TRIQK, TRPA1, TSHR, TSPAN1, TSPEAR, TTC6, TTLL5, UBE2QL1, UBE2U, UBL3, UBXN10, UCHL1, UGT2B15, ULBP2, UNC79, UPK1B, VCAN, VILL, VMO1, VSIG2, VSTM2A, VSTM4, WASF1, WDR72, WFDC11, WIF1, WIZ, WNT2, XK, XXYLT1, YIF1B, YWHAH, ZBTB7C, ZC3HAV1L, ZIC2, ZMYND11, ZNF169, ZNF385B, ZNF396, ZNF440, ZNF483, ZNF503, ZNF536, ZNF546, ZNF554, ZNF677, ZNF703, ZNF883, ZNF93
Column: SYB2-17-131-s002.xlsx-Sheet1-Unnamed_5
Caption: In order to screen DEGs involved in GC studies, the series matrix of GSE54**1**  Supplementary Material  Click here for additional data file

Genes (625): AADAC, ABCC5, ABHD2, ACADL, ACER2, ACKR4, ACSM3, ACSM6, ACSS2, ACTC1, ACTN1, ADA, ADAM28, ADAMTS4, ADGRG2, ADH1C, ADH7, ADTRP, AGR2, AGR3, AHNAK2, AKR1B10, AKR1B15, AKR1C1, AKR1C2, AKR1C3, AKR7A3, AKR7L, ALAD, ALCAM, ALDH1A1, ALDH3A1, ALDH6A1, ALDOB, ALKAL2, AMPD1, ANGPTL3, ANKRD22, ANO7, ANP32E, ANXA10, APLP1, APOBEC1, APOBEC2, APOC1, AQP1, AQP4, ARFGEF3, ARHGAP24, ARHGEF28, ARHGEF37, ARL14, ARSD, ASB11, ASPN, ATP11A, ATP1B3, ATP4A, ATP4B, ATP5MC3, ATP8A1, ATP8B1, AUH, AXDND1, AZGP1, B3GAT1, B3GNT6, B3GNT7, BCAS1, BCKDHB, BCL2A1, BCL2L14, BCL2L15, BEX5, BHLHE41, BHMT, BSPRY, BST2, C16orf89, C1R, C1orf116, C1orf162, C1orf210, C3, C6orf58, C9orf152, CA2, CA9, CALD1, CAMK2N1, CAP2, CAPN8, CAPN9, CARNS1, CCBE1, CCDC80, CCKBR, CCL18, CCL2, CCN4, CCNE1, CCNJL, CCT3, CD14, CD44, CD9, CDC20, CDC50B, CDCA5, CDH11, CDH13, CDS1, CEACAM6, CEMIP, CEP55, CHGA, CHGB, CHI3L1, CHIA, CHN1, CHRDL2, CILP, CKB, CKM, CKMT2, CLDN1, CLDN18, CLDN23, CLDN4, CLDN7, CLIC6, CLTRN, CMTM4, CNN1, CNTD1, CNTN3, COBLL1, COL10A1, COL11A1, COL12A1, COL17A1, COL1A1, COL1A2, COL2A1, COL3A1, COL4A1, COL5A1, COL5A2, COL6A3, COL6A5, COL8A1, CPA2, CPXM2, CRISPLD1, CTHRC1, CTSE, CTSL, CWH43, CXADR, CXCL1, CXCL13, CXCL17, CXCL8, CXCL9, CYB5R1, CYP1B1, CYP2C18, CYP2C8, CYP2C9, CYP3A5, CYP4X1, CYSTM1, DBT, DCXR, DDX60, DGKD, DHCR24, DHRS7, DIAPH3, DMRTA1, DNER, DNM1, DPYSL3, DRD5, DUOX1, DUOX2, DUOXA1, DUOXA2, DUSP10, DUSP19, ECI2, EEF2, EGR2, EHHADH, EIF3B, ELAPOR1, ELOVL5, ELOVL6, ENPP5, EPB41L3, EPB41L4B, EPN3, ERICH5, ERLN, ERO1B, ESRRG, ETFDH, ETNPPL, F2RL1, FA2H, FAM161A, FAM174B, FAM177B, FAM20A, FAM222A, FAM3B, FAM3D, FAP, FBN1, FBP1, FBP2, FBXL13, FBXO32, FCER1G, FCGBP, FCGR3A, FGA, FGB, FGD4, FGD6, FGF7, FGG, FKBP10, FLNA, FLRT3, FMNL1, FMO2, FMO5, FN1, FNDC1, FNDC5, FOLR1, FOXA1, FOXC1, FSTL1, FUT9, GABRP, GAL, GALE, GALNT12, GALNT3, GALNT7, GAS1, GAS2, GATA4, GATA5, GBP5, GC, GCNT1, GCNT2, GEM, GGT6, GHRL, GJA1, GJC1, GKN1, GKN2, GLUL, GNMT, GOT1, GPER1, GPNMB, GPR155, GPRC5C, GPT, GPT2, GRAMD1C, GREM1, GREM2, GRIA4, GRIP2, GSTA1, GSTA2, GUCA2B, GUCY1A1, GUCY1B1, HAND2, HDC, HEPACAM2, HEYL, HGD, HMGCS2, HOMER2, HOXB2, HOXB3, HOXC6, HPGD, HPN, HYAL1, ICAM1, IDH2, IFI6, IFIT1, IFITM1, IGF1, IGF2BP3, IGFBP2, IGFBP4, IGH, IL1R2, IL6, INHBA, IQGAP2, IRX3, IRX5, ITGBL1, JCHAIN, KCNE2, KCNJ13, KCNJ15, KCNJ16, KCNMA1, KCNQ1, KCTD8, KIAA1958, KLHDC7A, KLK11, KRT20, KRT6B, LDHD, LEF1, LEPR, LIF, LIFR, LILRB4, LIPF, LIPH, LNX1, LRRC31, LRRC66, LTF, LY6E, LYPD6B, MACIR, MAGI3, MAP3K20, MAP7D2, MARVELD2, MATCAP2, MEDAG, MEOX2, MEST, MGP, MLPH, MMD, MMP12, MMP7, MMP9, MNDA, MPC1, MRAP2, MS4A8, MSR1, MT1F, MT1G, MT1H, MT1M, MTHFD1L, MUC6, MUCL3, MXRA8, MYH10, MYO5C, MYRF, MYRIP, MYZAP, NCMAP, NEDD4L, NEK2, NEUROD1, NHERF4, NID2, NKX6-2, NNMT, NQO1, NR0B2, NRG4, NRK, NRXN3, NTN4, NUPR2, ODAM, OLFM4, OLFML2B, OR4N2, ORM1, ORM2, OXCT1, PAIP2B, PAQR5, PBLD, PCCA, PCDHB3, PDCD4, PDE4B, PDGFD, PDGFRB, PDIA2, PDILT, PDLIM3, PELI2, PENK, PEX7, PFN1, PGC, PGCKA1, PGS1, PHGR1, PIGR, PIK3AP1, PIK3C2G, PKDCC, PKIB, PLA2G10, PLA2G1B, PLA2G2A, PLA2G7, PLAAT2, PLAC8, PLAU, PLCXD3, PLEKHO1, PLIN5, PLLP, PLSCR1, PMEPA1, PPFIBP2, PPP1R14A, PPP1R36, PPP2R3A, PRDM16, PRELID2, PRKCB, PRLR, PROM2, PRR15L, PRRX1, PSAPL1, PSCA, PSMD7, PTF1A, PTGER3, PTGIS, PTGS2, PTP4A2, PTPRH, PTPRN2, PTPRZ1, PWWP3B, PXMP2, RAB11FIP2, RAB17, RAB26, RAB27A, RAB27B, RAB31, RAN, RAP1GAP, RAP1GAP2, RARRES1, RASGEF1A, RASSF6, RBM47, RDH12, REG1A, REG3A, REP15, RERG, RFTN1, RFX6, RGMB, RGS16, RHBDL2, RHOBTB1, RNASE1, RNF128, RORC, RPRM, S100A10, SCGB2A1, SCIN, SCNN1A, SCNN1B, SCNN1G, SCRG1, SELE, SELL, SERPINA4, SERPINA5, SERPINB5, SERPINE1, SERPINE2, SERPINF1, SERPING1, SERPINH1, SFRP2, SFRP4, SGK2, SH3BGRL2, SH3GL2, SH3RF2, SH3YL1, SHROOM3, SIGLEC11, SIK2, SIRPA, SKAP2, SLC12A2, SLC16A7, SLC19A3, SLC1A2, SLC25A4, SLC26A7, SLC26A9, SLC28A2, SLC2A12, SLC41A2, SLC44A3, SLC44A4, SLC4A4, SLC5A5, SLC60A1, SLC6A14, SLC7A11, SLC9A2, SMIM5, SMOC2, SMPD3, SMPX, SNTB1, SNX10, SOCS3, SOSTDC1, SOWAHA, SOX21, SPARC, SPOCK1, SPP1, SPTSSB, SSBP3, SST, SSTR1, ST6GALNAC1, STMN3, STX12, STX19, STYK1, SUCLG2, SULF1, SULT1B1, SULT1C2, SULT2A1, SUSD4, SVIL, SYTL2, SYTL5, TACR2, TBC1D1, TCN1, TFF1, TFF2, TGM2, THAP10, THBS1, THBS2, THBS4, THY1, TIMP1, TLCD4, TM4SF4, TMED6, TMEM116, TMEM161B, TMEM171, TMEM220, TMEM229A, TMEM92, TMPRSS2, TMT1A, TNC, TNFRSF12A, TNFSF13B, TOM1L1, TP53BP2, TPD52L1, TPM2, TPX2, TRIM29, TRIM36, TRIM50, TRNP1, TSPAN1, TSPAN4, TTC39A, TTR, TWIST1, UBE2C, UBL3, UCHL1, UGT2B15, UGT8, UPK1B, VCAM1, VCAN, VGLL3, VIL1, VILL, VPS36, VSIG1, VSIG2, XK, XYLT2, ZNF385B, ZNF536, ZNF57
Column: SYB2-17-131-s002.xlsx-Sheet1-Unnamed_10
Caption: In order to screen DEGs involved in GC studies, the series matrix of GSE54**1**  Supplementary Material  Click here for additional data file

Paper: PMC10280624 (part 1 of 2)
